Gene lists read by software from the paper's tables and supplementary files (Rummagene). Names were converted to human gene symbols, whatever the organism studied; row order is not kept.

Genes (47): CCNL2 AHDC1 UBE2W OSBPL5 TCEANC2 DCUN1D2 YAE1 RFC1 MANSC4 GTF3C1 FBXW11 WDR19 PPM1D SLC39A14 ALAS1 FN3KRP FCHSD2 IL21R MRPS35 MGAT3 CCAR1 ANKRD65 RAB40B MAPK15 IQANK1 KLHL42 MRPL20 MXRA8 FAM135B ELOC RHOJ OTUD1 ZNF623 POC1A PARVA PIWIL2 TMEM59 SACK1H SLC2A1 AURKAIP1 KCND2 CCDC166 POMP ZNF385B SPOCK1 TBCD KIF6
Column: ab-23-0304-Supplementary-Table-S6.pdf-74-OR8G3L

Genes (51): TMEM9 CACNA1S GAMT MRPS9 PALM2AKAP2 ALDH3A1 SLC47A2 KCTD9 SLC35F1 ALDH1B1 ULK2 DAZAP1 CD37 PWWP3A CRYBG2 PAX5 S100B MEF2A CBARP PPP1R37 STK11 DDX50 MIDN KIFBP ZNF296 EXOC6B TEAD2 DDC LSM12 STK39 CEP85 SH3BGRL3 ANO2 DDX21 SLC6A16 DNAH9 PRMT2 UBXN11 CDCA2 NDUFS7 HDAC5 IGFBPL1 ATP5F1D CD52 G6PC3 RPS15 RFX1 GTSF1L MAP2K4 GEMIN7 ZNF18
Column: ab-23-0304-Supplementary-Table-S6.pdf-75-DCAF1

Genes (43): ARHGAP23 CCDC137 EPHX3 EPC2 MYOCD SRCIN1 IRAG1 EDIL3 ELAVL2 BRD4 RPL13 CCNYL1 ADAM11 TSPAN10 CPNE7 SREK1 ATP2C2 CHP1 NPLOC4 EIF4G2 PDE6G RNF6 SGCD MRLN OXLD1 CMTM8 LIMA1 CMTM7 CCDC6 EYA1 ARHGAP44 MEAK7 GJC1 DUSP7 FZD5 POC1A SPG7 CARD14 GAA CXCL8 EIF4A3 EXD1 RALGAPA1
Column: ab-23-0304-Supplementary-Table-S6.pdf-76-DKKL1

Genes (45): PTHLH GSE1 TTF1 CFAP77 TRIM64 GPATCH8 NAGA IRGC KCNB2 PPP1R13L KCNN4 RASSF6 CDH23 SYNGR1 BAP1 ETAA1 SMG9 NDUFA6 SKIC8 TMPRSS12 ZCCHC7 RTN4IP1 SRCIN1 DNAH1 PRDM14 PHF7 QRSL1 RORB PTBP1 NSMCE2 POLR1G SMDT1 NCOR1 SRGN RPL3 HABP4 TAB1 PEX5L ERCC2 FSIP2 PIGL PHETA2 RBKS MISP TRIM77
Column: ab-23-0304-Supplementary-Table-S6.pdf-77-XKR4

Genes (43): EYA1 ASH2L CCDC30 MARCHF10 ERCC1 KIF2C KIZ PRICKLE4 TTBK1 POU6F2 IQANK1 PUF60 CTR9 R3HDM4 ELANE KPNB1 NPEPPS LACTB2 ARPC2 ERRFI1 LYN TOMM6 SCRIB MED16 PRTN3 DNAJC1 SUGCT SLC22A7 FRS3 EIF4EBP1 CFD ALDH3A2 UBR3 TRAM1 EIF4G2 PRKCE SGIP1 USP49 MRC2 ADAMTS6 ADAM2 TNS3 ARMH1
Column: ab-23-0304-Supplementary-Table-S6.pdf-78-KLC3

Genes (45): RUNDC3A DOCK5 GPR35 SHISAL2A TUT4 SYDE1 STBD1 ARCN1 HMCN1 MARCHF10 G6PC1 DARS1 RNF121 RNF180 HESX1 ATOH8 GRN ZNF143 RTN4RL1 APPL1 ITSN1 FAM114A1 EPC2 TNRC6B HMCN2 CEP89 ASS1 OR1I1 IPO7 ITGA2B SLC25A39 HACL2 LEPR SLC4A1 PHLDB1 BRMS1L CAPN10 GPX7 IL18BP NUMA1 FAM171A2 KIF1A AQP12A TXNDC8 TRA2A
Column: ab-23-0304-Supplementary-Table-S6.pdf-79-CRIP3

Genes (44): MOB1A KSR1 GALNT18 TNS3 ADGRV1 SIL1 MED13 PPA1 HROB DNAH12 CACNA1D TMEM101 BTRC ENPP7 DPP3 UBE2E3 PELI3 WDR19 FNDC10 SVEP1 EPB41L4A PRRC2B MPC2 SHB SMIM29 HMGA1 SP3 KIF6 LSM12 SBK1 ASB16 ERC2 AREL1 RALA ESYT2 NPFFR1 INTS2 SSU72 OTUD1 NAGS HDAC5 ADCY10 POMT1 WASF2
Column: ab-23-0304-Supplementary-Table-S6.pdf-80-FBXW11

Genes (46): SOX6 SLC35B2 AFTPH ADAM11 NFKBIE UBE4B GRIN3A CNOT11 INPP4A RBP7 KASH5 MYBPC1 NEK5 CCR4 GNPTAB SLC29A1 DKKL1 TMPRSS13 SLIT3 SGIP1 COL13A1 DIRAS2 HSP90AB1 CHID1 TEAD2 ADAM12 TSPAN4 ELAC2 RALGAPA1 FRMPD1 DAAM2 CDK6 MRPS9 AP2A2 SYPL1 BRMS1L ITGAV SUGCT MYMX YTHDF1 FRMD3 CD37 RNF149 ARHGAP44 LDB2 DBF4B
Column: ab-23-0304-Supplementary-Table-S6.pdf-81-UCK1

Genes (50): ANKRD65 EXOSC3 PPM1D MEIS1 NUP210L CD9 PRPF38A AURKAIP1 CALCRL NDUFB6 MAP2K4 PDLIM5 GDAP2 CCNL2 LRP1B ZKSCAN1 PCF11 GALNT15 ATAD3A MRPL20 GPATCH8 VWA1 POLR3GL TXNIP TACO1 ORC1 SLCO5A1 PLPPR1 ZNF18 TRMT10B TMEM278 CCDC57 STX8 TFPI RPS27 NEK2 TCF7L2 PRICKLE2 DCAF7 EXOC6B ANKRD34A TOPORS AZGP1 MAP3K3 RASSF10 FRMPD1 TUT4 RBM8A SHROOM3 SRGAP2
Column: ab-23-0304-Supplementary-Table-S6.pdf-82-NTN1

Genes (45): RFX1 CPNE5 ABCA13 RASGEF1B PHF23 FLT1 SKP2 DNAH1 NADK PPP1R13L UGT2A1 SGIP1 MED13 GJB5 ACADVL HTATSF1 SEMA3G PODNL1 BAP1 GABRB1 ERCC1 CTNNA2 GNB1 FBXL6 TCF4 PALD1 SLC52A2 ERCC2 PPIL1 CATSPERQ PHF7 CC2D1A DVL2 HSF1 DGAT1 SCRT1 DLG4 GRIP1 STK32B SLC35E2B REG3A CTNNA3 NADK2 GJB4 DCAF15
Column: ab-23-0304-Supplementary-Table-S6.pdf-83-POLR1G

Genes (48): TRAPPC10 KCNH1 FAAP20 SKI LDAH SPTLC1 CYTL1 CPA6 KIF18B FOXP1 GDF7 HS1BP3 ARHGAP23 CHCHD6 LIMD1 SOX6 PDX1 EXOC3L2 URAD PRORP C1QTNF7 FBLN2 WDR25 PPP2R3C PLXNA1 EPB41L4B ARCN1 REG3A CDC14B HMCN2 ADGB UGT1A6 C1QL1 GAS7 DOCK3 TMEM25 GFRA1 FRRS1L SRCIN1 IFT46 MARK4 CELSR3 HABP4 CDX2 USP12 CDKAL1 CCDC158 SLC16A9
Column: ab-23-0304-Supplementary-Table-S6.pdf-84-CNTNAP4

Genes (49): DBH ATL2 KCTD11 DNAH9 ARHGEF3 TTC6 FAM163B CACNA1S TANC2 SLC26A6 CTIF DYRK1A GPIHBP1 NLGN2 TARBP1 QRSL1 TOP1MT NCAPD3 INTS2 TSEN15 COA6 KIF21B FOXA1 TRIM71 CXADR CYB561 COLGALT2 DCAF6 CAVIN4 TMEFF1 TNK1 KIF1A ADAMTS9 GLI4 PLSCR3 PDE4DIP SULT1C2 PRKD3 SPEM1 TMEM95 RTN4IP1 GPR161 PLAG1 FNDC3A ZNF696 COBL SULT1C3 TMEM256 MOS
Column: ab-23-0304-Supplementary-Table-S6.pdf-85-NCKIPSD

Genes (44): POLR3GL SLC16A13 JAZF1 HJV UBE2G2 MPV17L RPL3 FLNB SUMO3 OR2G6 DROSHA LEPR ANTXR2 CD7 ESYT2 RABEP1 SCARA5 SIK2 HMOX2 VSNL1 ARL6IP6 CACNA1C MIPOL1 NCOR1 ALOX12 ZFAND4 RNASEK DNASE1L3 TBC1D30 MIB1 CTNNA3 NMRAL1 MLLT10 KCND2 COL5A2 TP73 TXNIP PRPF40A TSPAN18 TMEM215 FHIT DNAJA3 TTC19 BCL6B
Column: ab-23-0304-Supplementary-Table-S6.pdf-86-BTBD1

Genes (47): KLHL5 CNBD1 ACO2 TTC19 FOXK2 SRSF6 HKDC1 PPIL1 FBXO31 LAPTM4B SPEF2 FYB1 GRIP1 AGPAT3 SUCLA2 VAV2 KANSL1 MAP1LC3B TMEM50B CACNA1C DMTN ADGRV1 RPL7 CSDC2 VPS72 DNAJC1 EYA1 OLIG1 DEPP1 IFNGR2 FHIP2B KCNB2 GDPD5 PIP5K1A SEMA3C ATP8B1 KIFAP3 PALM2AKAP2 POLR3H FGF10 RASSF4 RDH10 NCOA1 ERC2 MAPT ZNF22 NUDT18
Column: ab-23-0304-Supplementary-Table-S6.pdf-87-METTL6

Genes (47): PRDX3 ADAMTS12 NDN OR10G6 MAPK15 IQANK1 SFXN4 NCOR1 MROH9 XKR6 OCIAD2 ALOXE3 ZFYVE9 FAM174C TXNRD3 ADCK1 ZSWIM7 GRK5 ALOX15B ATP2C2 MEAK7 TKT PSMA6 CALCB UROC1 IMMT SACK1H TTLL9 ENTREP2 PFKFB3 MICAL3 WDFY4 PRKCD NSMCE2 DOCK3 DNM3 TNRC6B KCNH5 ALOX12B DUSP15 DEFB136 CHST13 FOXS1 EFNA2 ARHGAP22 SCRIB CIRBP
Column: ab-23-0304-Supplementary-Table-S6.pdf-88-ADORA2B

Genes (46): TRABD2B FANCA BLOC1S3 CAMK4 DNM3 TMED8 MDFIC2 ZNF276 SAMD15 NOXRED1 NKPD1 VIPAS39 TMEM107 PBLD TRAPPC6A WNT7B AIRE TMEM45A CPED1 PFKL BORCS6 HESX1 TUBA4A CDK10 PTPRN AURKB PPP1R37 DHTKD1 PCDH15 DYNC1LI1 HACL1 STX17 CMTM6 ADGRG7 LAMP1 DNAJB2 GRTP1 FOXP4 AGPAT3 VPS9D1 ATOH7 KLF3 CACNA1C MYPN UPF2 SPATA2L
Column: ab-23-0304-Supplementary-Table-S6.pdf-89-APPL1

Genes (46): ABHD6 ATP5F1D SYMPK RUFY2 CIRBP PRICKLE2 RNF220 DLG4 SLC25A17 BICD1 PHACTR4 EFNA2 DVL2 MCMDC2 CPA6 MYPOP KCNJ6 CCM2L ST13 CBARP ADGB PHF23 RAD51B MIDN RABEP1 PDSS2 FAM174C CWC22 PARM1 XKR7 SLC26A9 FOXA3 PTPRN2 ACADVL PM20D1 PTBP1 APOB CELF4 ELP5 PLPPR3 CTDNEP1 HNRNPH3 NANOS2 AZU1 KDM8 DNASE1L3
Column: ab-23-0304-Supplementary-Table-S6.pdf-90-ADAM18

Genes (48): RHBDD2 OLIG1 SLITRK6 HIPK3 ELMO1 FSHB ABHD17A GTF3C1 ADAM28 TCP11L2 PDLIM4 CXXC5 PAX8 EMCN TEX36 WARS2 SPATA33 ERC2 PPM1N KLF16 MYBPC1 EPHA5 MAGI1 POLR3B SCAMP4 GABARAP VASP KRT12 BBS10 RSRC1 SLC22A4 GABRG1 PIGT DPEP1 POR ONECUT2 OSBPL8 CDK10 CELF4 IL21R KRT20 DBNDD2 CHMP1A OR6C74 CFAP65 TP53TG5 ANKRD11 ATP8A2
Column: ab-23-0304-Supplementary-Table-S6.pdf-91-CLDN7

Genes (20): FGD5 DYNLT5 ANKRD28 SELENBP1 USP47 TNFRSF1A COL11A1 LYST ADAMTS16 NR4A3 NUP214 SYT9 DCAF5 SGIP1 NETO2 MSRA PTPRN2 PFKFB3 KATNIP PLEKHG6
Column: ab-23-0304-Supplementary-Table-S6.pdf-92-ANTXR2

Genes (38): NDUFS7 DAZAP1 GSS DYNLRB1 EFNA2 OLIG1 TNFSF11 PROCR TRPC4AP OLIG2 CIRBP EDEM2 REEP6 ATP10A MAP1LC3A MMP24 SACK1C NSMCE2 GAMT UQCC1 EIF6 FGD2 SORCS3 MTCH1 PIGU ITCH PWWP3A ACSS2 PI16 SLIT3 TANC1 APC2 ACVR1C PCSK4 RPS15 FAM174C CDIN1 ARRDC3
Column: ab-23-0304-Supplementary-Table-S7.pdf-0-Gene

Genes (40): ATP10A TRIB1 CDKAL1 CCDC97 PARVA SP3 IRGC TCF3 MICAL2 ACSS2 TRPC4AP TP53INP2 WASHC5 TANC1 HES6 PDE1C MYH7B DHX40 HTATSF1 ADAMTS17 MYO6 PER2 MBD3 SMG9 CLTC NSMCE2 IFT54 RAB3C TGFB1 SLIT3 GGT7 ATP5F1D PLPPR1 CBARP MIDN CBFA2T3 STK11 HYCC1 GRIK3 HNRNPUL1
Column: ab-23-0304-Supplementary-Table-S7.pdf-1-PIGU

Genes (42): KIAA1671 XKR4 UBXN2B CWC27 BMERB1 SHISAL2B AXL NSMCE2 RASSF6 CCDC6 FAM110B GRIK3 USP47 B9D2 NUAK1 PGD TMEM68 PDE11A TPD52 DKK3 CDIN1 VSNL1 SREK1IP1 HNRNPUL1 ITGB6 TGFB1 TXNL1 MSANTD3 ADAMTSL5 NCOA6 TMEFF1 JPH3 CFAP58 EXOSC5 BCKDHA MICAL2 RBP7 UQCR11 ADGRV1 GALNT18 TMEM91 NMNAT1
Column: ab-23-0304-Supplementary-Table-S7.pdf-2-MEX3D

Genes (46): EIF4EBP1 GSS TCP11L2 ZNF296 EIF3M BRIP1 NMNAT1 MTMR4 MAGEL2 NTRK2 REP15 CLEC14A DAPL1 MRPS35 SSTR1 PPFIBP1 CERS3 HMCN2 TANC1 ASH2L FMNL2 TGS1 IKBKB RGS7BP INTS2 LZIC REEP6 HYCC1 SBNO2 GRIK3 PLAUR CTNNBIP1 MYH7B OSBPL5 PPP1R37 SEPTIN4 CDK20 CADM4 POLB CKAP4 UQCC1 SEC23A DHX40 GEMIN7 KIF3A SORCS3
Column: ab-23-0304-Supplementary-Table-S7.pdf-3-MEX3D

Genes (46): MACROD1 UBAP2 HYCC1 GRIN3B MCF2L2 TTC12 IL4 SHROOM3 MTNR1A GRIK3 LYN NDN RHOU TMEM259 NSMCE2 OR6C75 VMP1 IKBKB CCDC158 COX8A RPTOR KIF3A TPD52 TCP11 XKR4 SORCS3 CPNE5 SP3 SRGN SNTA1 GABRG1 WDR18 MSANTD3 NTRK2 UNC5A PAXBP1 DCAF12 GABRR3 CNN2 OTUB1 CLTC TANC1 SUCLG2 ABCA7 WT1 PTRH2
Column: ab-23-0304-Supplementary-Table-S7.pdf-4-TMEM68

Genes (42): CLSTN1 NPY1R ONECUT3 GABRB1 IARS1 CDK5RAP1 CPNE5 TRAPPC6A PPP1R37 UTRN NPY5R ADRB1 FBXO31 BLOC1S3 SAMD3 ITPRID2 DAPL1 WT1 PPIL1 SNTA1 ILKAP ZCCHC14 EIF3M CXCL8 CACFD1 CCDC6 DYRK1A ADGRV1 MAP1LC3B PARD6G ATP8B3 KIF6 GTF2F2 SLC2A6 TAFA1 NKPD1 SLC16A7 PLPPR1 CDIN1 SRGAP2 FAM13A NRSN1
Column: ab-23-0304-Supplementary-Table-S7.pdf-5-ANKS1A

Genes (47): FBXO2 FERMT3 CFAP58 KCNA1 NUDT22 FBXO44 TAFA1 SBNO2 POLR2E ADAM28 RALY CTDP1 SPAG4 XKR4 MAD2L2 LYN PPP1R14B GNG7 RXFP1 DYNC1I1 AQR UBXN2B DNAJC4 SYNE2 IGF1 KIFBP TRPT1 ABCA7 FBXO6 DKK3 ARHGAP45 CPNE1 PLAT AFM PDE11A GPX4 PTEN RBMS1 EIF4EBP1 ITGB6 MICAL2 VEGFB LOXL4 TEX14 STIP1 ADRB3 FKBP2
Column: ab-23-0304-Supplementary-Table-S7.pdf-6-OR6C7H

Genes (42): CADM1 KCNA5 TANC1 MOS CORO7 KCNA6 TAFA2 GLIS2 GAB1 ADCY9 ZNF704 NTRK2 WDSUB1 EXOC3L2 MARK4 VSNL1 KLHL42 SMC6 FAM110B HK3 CENPP BCR GALNT13 TNFRSF9 UNC5A SLIT3 GOLM1 ABCD2 FGF5 TET2 PKP4 ADCY2 RAD51AP2 SLC16A7 NOL8 ARFGEF3 LPGAT1 VASN PAM16 GTF2F2 PLAG1 ADGRV1
Column: ab-23-0304-Supplementary-Table-S7.pdf-7-SAMD9

Genes (49): HMGCS2 TAFA1 DPH6 HEBP2 RIMS1 MCF2L2 MYO5A KIFBP DHX35 INTS2 TFDP2 ASB1 UBAP1 ELANE PCDH18 VPS26A ITGB6 GBE1 EXD2 LMO2 TMEFF1 TOMM7 VWA8 MACROD1 KLHL42 ZSWIM6 SUPV3L1 RNF180 CFD SP3 MANSC4 RAB3C PHGDH MRPS35 CAVIN4 MED16 SIX1 GP2 MED13 KCNA6 DCAF12 PDE11A CERS3 OR6C76 TTC12 AFF3 R3HDM4 HKDC1 PRTN3
Column: ab-23-0304-Supplementary-Table-S7.pdf-8-ALCAM

Genes (40): PPFIBP1 GABRG1 ABCD2 SEC23A ATP8B1 MASP2 REG3A GP2 PDSS2 FBXO3 TARDBP TIAM2 MOS TMEM237 MED13 RPTOR UST PLPPR1 DPYD NXNL2 MPP4 MYBPC3 FMNL2 RPS20 IPO7 GALNT18 B3GAT2 CYLC2 UMOD TRAPPC6B ANKRD17 COX18 ENDOV PDE4D PNN PDILT CATSPERT AUH SRM MADD
Column: ab-23-0304-Supplementary-Table-S7.pdf-9-CFAP61

Genes (45): SEC23A TEAD1 SDSL EXOC3L2 ADAMTS17 SCFD2 IARS1 CERS3 XKR4 NOL8 TRAPPC6B GEMIN2 PLBD2 CSNK1G2 MACROD1 PRDM5 MYOCD CLSTN1 NPY PLAG1 RASAL3 FGFR4 STIP1 UBAP1 SDS ECRG4 PGLYRP2 PDSS2 CHCHD7 TIMP3 FBXL20 ZNF622 KIAA1671 CAV1 IL13 GRIA4 MICAL2 CAV2 ZNF346 SCAMP4 AP3M2 PIK3CD IL4 STAC2 CSRNP3
Column: ab-23-0304-Supplementary-Table-S7.pdf-10-RASSF6

Genes (50): PPID RCN1 RIMS1 PDSS2 NUAK1 KLF1 HMGA2 UQCC1 RAD23A FAT1 FARSA CEP97 SYCE2 CALR USP47 TTF1 DNASE2 MAST1 SCTR SUCLG2 MKRN3 USP31 KCTD8 MTHFD1 DYRK1A RAPGEF4 TMEM37 RPTOR RAB3IP TMPRSS15 MTNR1A RPL24 SYNE2 SPTBN5 STKLD1 PKP4 CEP250 NECTIN3 CFAP77 GCDH GADD45GIP1 EHD4 ZBTB11 ADAMTS13 GTF2F2 LY75 ETFDH MDGA1 GDF5 REXO4
Column: ab-23-0304-Supplementary-Table-S7.pdf-11-TRABD2B

Genes (49): PDILT CDIP1 CD81 BRIP1 KCNMA1 VPS26A SNRPN AFF3 H6PD ALDOB ADCY2 LHX5 MTMR4 SERINC2 TEAD1 HSF5 CARD14 GSG1L CSNK1G1 RAB3GAP1 ICA1 SYNJ1 RAPGEF6 SENP7 SLC26A11 ZRANB3 RGS7BP MYOCD KIAA0586 ASIP ATL2 PLPPR1 SGSH KCNQ1 HDAC4 TPD52 PAXBP1 SOBP ACSM5 SSTR1 AHCY PGAP4 DLX5 B3GAT2 ZSWIM6 HMOX2 EYA1 TMEFF1 CDC42SE2
Column: ab-23-0304-Supplementary-Table-S7.pdf-12-NAV2

Genes (48): ADAMDEC1 RHOU SH2D4A ISCA1 ANKRD50 UBE4B PLIN3 URM1 HEPACAM2 GRID2 CYTIP HS3ST3A1 RNASE6 TAFA1 HMCN2 DPYD SESTD1 RBPMS2 PEX5L TPT1 SERINC5 DPH6 ODF2 SCARA5 KIAA0513 STK10 DYRK1A CAV1 SNX10 UHRF1 RNASE4 ARRDC5 NSMAF PARL PDE4B IFNAR2 CCDC158 AK5 PDE1C RNASE1 CERCAM AHCY ADAM28 STBD1 MPV17L RBP7 HKDC1 MFSD6
Column: ab-23-0304-Supplementary-Table-S7.pdf-13-MTHFD1

Genes (45): FRMD3 XPO6 CNBD1 CTBP2 STK32C MTHFD1 RNASE4 RARB KCTD8 ITPRID2 ZNF621 BCAS3 ARID3A ALCAM MRLN SCFD2 PLPPR1 SENP7 HK3 SLC16A7 NTRK2 AKAP5 KISS1R DBX1 UXS1 IMPG2 DPYSL4 MYO5A GRIP1 PAG1 ZBTB1 CAMK1D KATNIP RAPGEF6 UIMC1 TMPRSS15 ZBTB25 VWA8 ZNF619 PDGFD GRIA4 VTI1A MED13 SYNJ1 CSNK1G1
Column: ab-23-0304-Supplementary-Table-S7.pdf-14-CIBAR2

Genes (43): IL6 GAB1 RNF180 TESPA1 MYF5 DYNLT5 SGIP1 ACVR1 FMN1 FLRT1 DPYD FLNB DOCK3 DNASE1L3 GLCCI1 CORO7 NAV2 ANGEL1 ADRA1A UBAP2 SRL SLC47A2 TRHDE CXCR1 NR3C2 TFAP4 KLHL6 SEM1 LPGAT1 TUSC1 RBMS1 RCOR3 ZBTB11 MYF6 KIF6 PCNP MACROD1 ENDOV ICA1 ALDH3A2 NPTX1 VASH1 DNAJA3
Column: ab-23-0304-Supplementary-Table-S7.pdf-15-U5

Genes (46): SAMD3 UXS1 NME8 RPL13 ASIC2 PARL MRE11 MNAT1 RBMS1 TEAD1 ATL2 ASH2L MAPKAPK3 SLC16A7 FMN1 CAMTA1 USP47 TMEM201 MAP6D1 TMEM233 CDIN1 SPG7 YEATS2 BPIFB1 BAZ2B UTS2 INPP1 CISH HTR2A APLP2 PIM1 PLA2R1 ASTN2 ALCAM SFRP4 BAG4 NAV2 STAR ANKRD49 L3MBTL3 SDCCAG8 TCP11 SIX4 PRKAB1 LSM1 PIK3CD
Column: ab-23-0304-Supplementary-Table-S7.pdf-16-PTPRQ

Genes (45): SACK1D ENOX1 DPYD NRCAM RXFP1 ACVR1 ZNF770 MIX23 HS3ST3A1 DOLK SYNPR ZBTB43 LRRC8A RAB3GAP1 RAD51AP1 KCTD4 CD81 NECAB3 PHYHD1 TBC1D22B DYRK4 TAFA1 BRIP1 TSSC4 PAG1 PPP1R16B DHX35 KHDRBS2 RAPGEF6 ZBTB34 CSTA SYNGAP1 IGF1 E2F1 NUP188 PDE4D IFIH1 GTF2F2 TRPM5 KLF12 ZNF697 ASB15 CDKAL1 LRFN2 ZBTB9
Column: ab-23-0304-Supplementary-Table-S7.pdf-17-MEIS2

Genes (48): TOMM20L SLITRK6 STEAP3 SPTAN1 NARS1 RNF20 CD3G BMERB1 CUTA SYNGAP1 KIFC1 ERFE UBE4A RPL14 FECH TBC1D22B MYRFL STK10 DPYD BTBD2 ST6GAL2 CSNK1G2 E2F3 USP6NL RNF8 ARID4A MPZL2 CD3E RARB KLHL30 ESPNL TIMM9 SPON1 CDK6 OSGIN1 BMF ENTPD3 KIAA0586 CFAP61 TRAPPC9 MAGI1 TMEM217 PHF1 MLYCD TOP2B IGF1 COL26A1 CD3D
Column: ab-23-0304-Supplementary-Table-S7.pdf-18-FAP

Genes (46): GRIK4 TNKS2 MARK4 SLC30A4 CKM UCHL3 MARK2 NT5DC1 KIAA0586 CFAP61 GRIA4 SGCE KLC3 NABP1 PPM1L GSE1 DLX6 HBS1L BTBD2 ABCA1 NECTIN3 COL10A1 ZNF704 RAPGEF6 GALNT13 EYA1 RCOR2 NXNL2 NFIX OTX2 DLG2 WDR7 GINS1 PTEN BPNT2 COMMD6 EPS15L1 FGFBP3 ERCC2 NAA40 SPIN1 ZC3H3 ALDH8A1 MRE11 KCNQ1 DHX35
Column: ab-23-0304-Supplementary-Table-S7.pdf-19-U6

Genes (42): SPTAN1 SMC6 DPPA4 SLC34A2 GEN1 SNCB RBM11 CCDC152 XKR4 FAM13A CCNI2 OR51F1 HHIPL2 BTRC MACROH2A1 GRM1 VSNL1 SEPTIN8 GRIP1 ADGRB3 SYNPR DYNC2I2 SDHAF3 AQR GPR157 TMPRSS15 TSPAN17 SULT2B1 PPP1R36 FANCC EIF4E1B SLC24A3 DPPA2 USP3 GRIK4 MET EYA1 STEAP3 TAF1A SACK1E HMCN1 CCDC102B
Column: ab-23-0304-Supplementary-Table-S7.pdf-20-GRIK4

Genes (48): VTI1B NEK5 PVR INSL5 ALDOB SLC41A1 ADCY9 LAPTM4B SDCCAG8 WDSUB1 VTI1A KIAA0825 IARS1 UCHL3 SENP7 SCTR ZFYVE26 DYNLT5 IMPG2 CFAP58 OR2T11 DCLRE1A SNX10 OR2T27 FMNL2 RIMOC1 RDH12 DNAI4 ACSF3 RAB29 FRMD3 PCDH18 FTO SLC25A13 TRMT10C IGSF23 FBXO4 RDH11 ZNF484 PAG1 PGAP4 CEACAM19 FAM181B OR2T2 NHLRC2 TRIM67 ENOX1 ANKRD50
Column: ab-23-0304-Supplementary-Table-S7.pdf-21-CHST15

Genes (46): PRDX2 MAST1 ATAD1 RTBDN KHDRBS2 DUOX2 RPL29 SNTG1 CYFIP1 GK5 SHANK2 MAP3K19 GDF10 LCP1 JUNB DUOXA1 HMCN1 LEPR PEX14 GDF2 ETFDH SYNE3 TSPAN11 LRRC63 ZFP1 SORD DUOXA2 CORT RFX2 HOOK2 CTXN2 RBP3 ACY1 UPK1A GALNT13 DFFA FTO ZBTB32 KMT2B RXFP1 NRG2 PDSS2 RNASEH2A RAPGEF6 SLC12A1 TEAD1
Column: ab-23-0304-Supplementary-Table-S7.pdf-22-CENPS

Genes (47): GTF3C5 POLR1E GRIA4 FBXO10 PLA2G4B MTCL1 ADAM22 CDHR2 KHDRBS2 CTDP1 MAPKBP1 SPTBN5 EDIL3 RALGDS JAZF1 CYP7A1 PRR5 EPS15L1 MBOAT2 RAPGEF4 SNCB FAM221A CLASP1 ADGRB3 ABCC5 RAB12 FMOD PRORP MALT1 USP3 PAG1 RGS7BP NECTIN3 ZFAT CRNN JMJD7 ONECUT2 MICALL2 CEL DOCK3 IFI44 SLC25A15 FBXL22 INTS1 UBE4B PARL GPRIN1
Column: ab-23-0304-Supplementary-Table-S7.pdf-23-OR2T29

Genes (43): MSC CHMP4B TCF7L2 SLC22A31 FGD6 KCNQ3 PEG10 TFAP4 PPM1E ABHD17A BTAF1 TRIM37 CCDC30 STK10 ATXN7 ERCC8 SCN3A KLF16 ITSN1 ALCAM ZBTB34 NFE2L3 ENOX1 CDH15 EBPL PREP SGCE IMPG1 GLIS2 RALGPS1 NR3C2 ANKRD11 PTPN4 NSD1 SHCBP1 RCOR3 AASDHPPT HNRNPA2B1 CIBAR2 KPNA3 REXO1 CBX3 FHIP2A
Column: ab-23-0304-Supplementary-Table-S7.pdf-24-DNAH7

Genes (42): UIMC1 RUBCNL GOLM1 CHSY3 GAPDH PSME3IP1 NAA20 RALGAPA1 HBS1L HIBADH CRNKL1 SIAH1 GRM1 OR10A7 CACNB1 SRP54 CFAP61 LONP2 ENOX1 TFDP2 NOP2 NAA35 GRM3 SGIP1 SORCS3 PLXDC1 UBTD2 KAT6A RPL19 HDAC4 PDE11A ACVR1C GARIN2 PALS1 INSM2 SERINC5 IFFO1 ZSWIM6 SNTG1 ESPNL SCLY NCAPD2
Column: ab-23-0304-Supplementary-Table-S7.pdf-25-EFCAB9

Genes (46): SLC16A7 FASTKD1 PSMD8 ANXA5 MAP9 KLHL41 NCOA1 SPRED3 KAT6A UBE4B ADA SH3GLB2 BAZ2B COL26A1 MSGN1 NAF1 DBI TEAD1 SLIT3 NXPH1 INTS4 METTL5 SMARCA5 GGN CAMKMT CENPO TSC22D1 PPP2R3C UBALD1 KCNMA1 NSD1 MTOR CFAP299 FAM13A ADCY3 CLASP2 PTRHD1 ARID4A CATSPERG SSB DBX2 EXOSC10 PCDH17 UBR3 PRORP FAM177A1
Column: ab-23-0304-Supplementary-Table-S7.pdf-26-NUP188

Genes (49): CDKAL1 CD36 TMX4 IGFLR1 ZNF143 ST6GALNAC1 FRMD3 ACOX2 PCBP4 HAO2 SLC24A3 CEP290 VWA8 PSENEN PKNOX2 MYO6 ARHGAP33 KMT2B RALGAPA1 KCNQ3 SLC47A2 ALDH3A1 SLC25A13 U2AF1L4 LIN37 ATP5MG KIF24 IMPG1 KCTD8 IPO7 KCTD6 CACNA1S IQCF2 HSPB6 ULK2 ABHD14B SRL RRP9 ABHD14A TMEM9 ACY1 ZFYVE26 PARP3 ZSWIM6 PROSER3 GPR62 UBE4A KCNQ1 MPZL2
Column: ab-23-0304-Supplementary-Table-S7.pdf-27-RPTOR

Genes (49): IQUB PTMA MOGAT1 LAMB1 PRKG1 PRELID1 USP31 BCKDHA MUTYH KLHL24 CNBD1 GALNT13 PRDM5 RTP3 ALCAM B3GNT8 GZMM MXD3 HPDL ERICH4 RSF1 PSTPIP2 UTRN AIF1L FAT1 NSD1 INAVA FARSB SESTD1 KIAA0825 CCDC141 YEATS2 TPGS1 LAMC3 TESK2 MADCAM1 RAB24 UBE2E3 TOE1 NDUFA5 CDC34 EPB41L4B AAMDC LRRC2 FGD4 DMAC2 HS3ST6 SLC35A3 KIF21B
Column: ab-23-0304-Supplementary-Table-S7.pdf-28-UBAP1

Genes (45): MEOX1 IPO9 SHF UBE2E3 GRID2 AKAP10 DUOX1 CLCA4 NYAP2 DUOXA1 CSRP2 SHISA4 UVSSA APBB2 MAEA SKA2 CPEB4 KIF26A CDC42SE2 PCSK6 ERRFI1 KIF21B PRR11 CLPTM1L ACTN1 TERT GINS1 CPNE7 ZNF804B KHDRBS2 BUB1B FGF10 DPEP1 ZKSCAN7 NT5DC3 BMF TRIM37 FAT1 CACNA1S MNAT1 MIER2 PDE4B CFAP54 CSRNP3 LMOD1
Column: ab-23-0304-Supplementary-Table-S7.pdf-29-THEG

Genes (47): DNAH10 NLRC3 NUFIP1 MTRES1 RSBN1 OMD RCBTB2 BEND3 IPO9 MRPS28 NAV1 PLPPR1 MRE11 GPR83 SLC4A10 PTPN22 FBXW11 JPT2 POLRMT OGN PRCP RD3 RGS13 MCF2L2 CCDC92 PDSS2 GPALPP1 TM4SF4 MAPK8IP3 IFT38 GALNT13 CWC27 NME3 PHTF1 JAK2 DYNC1I1 CENPP CSRP1 BSG HCN2 WASHC1 INSL6 IQSEC3 MYBPC1 TNKS2 TRAF5 FTO
Column: ab-23-0304-Supplementary-Table-S7.pdf-30-PKP4

Genes (46): NGF CMTM5 MYH6 IQCF2 CWC27 MREG TRARG1 NSD1 BHLHA9 GSE1 WDR3 CACNA1H TUBGCP5 GALNT5 PLXNA1 MYH7 GDAP2 SLC4A4 ZNF346 OSBPL8 SGCE HAO2 GALNT13 HSD3B1 IL25 SGIP1 IQCF5 SLC38A11 PRKG1 RALY IQCF1 CSGALNACT1 INTS10 CFL2 TPM4 CHCHD6 MICU1 CCDC178 RFX3 NAV1 SPAG17 IQSEC3 DACT1 BTRC PRKCB MAN1A2
Column: ab-23-0304-Supplementary-Table-S7.pdf-31-TPD52

Genes (48): TSPYL4 CD96 NT5DC1 SREK1 HIBADH KLHL41 LAMP5 CATSPERT ALS2 RBMS3 CPNE2 DCAF15 PLCXD2 SUCLA2 PSME3IP1 RARB SACK1B MPP4 PLCB4 DPYD HSF5 CFAP298 ACTA2 GALNT8 RFX1 TICAM1 PLIN3 GPR17 RNF43 CIT PEX3 ABCD2 RALGPS1 SHC3 MYO7B CA8 BBS5 LIMS2 SLIT3 CEP290 AGTPBP1 SYNJ1 GRID2 TLX1 SCARB2 STAMBPL1 CCDC141 ADAT2
Column: ab-23-0304-Supplementary-Table-S7.pdf-32-ANKRD11

Genes (45): EFNA5 OR6N1 OR6K6 AQP3 BCAS3 CDK14 GALNT13 AQP7 MYL12B F2RL2 CHRNA4 MYL12A PRICKLE2 IQSEC3 TIGD2 RANBP17 IL10RB HIBADH NTRK2 ARFGAP1 CCDC40 IST1 IQGAP2 SLC6A12 COL20A1 RGS7BP MAN1A2 TBC1D16 SDCBP UST SLC7A11 IFNAR2 PPM1D PKD1L3 PLA2R1 PROS1 EPG5 ALG11 NRCAM SPOCK1 PTPN22 DCBLD2 BCL2L15 COLGALT2 MYO6
Column: ab-23-0304-Supplementary-Table-S7.pdf-33-FBXO33

Genes (46): RALY KIF20B TPSB2 OR2G6 EEF1D CLDN14 MROH6 AP2A2 ENOX1 ITGB6 AFG2B ASTN2 PYCR3 GSDMD ERCC8 CREBBP NFKBID AGL CHID1 COPS8 HCST EIF2S2 DOCK3 MYOCD APLP1 PLGRKT CFAP77 NAPRT KLHL24 SLC25A13 HMCN1 VCAN TIGD5 GIPR SESTD1 EML2 TRUB1 NDUFAF2 KIRREL2 TYROBP CACNA1H NPHS1 NOX4 FBXW11 ZRANB3 IDE
Column: ab-23-0304-Supplementary-Table-S7.pdf-34-NEK5

Genes (44): GSE1 KDM4B ARRDC4 TSPEAR LRFN5 ODF2 LY75 RASGRP1 DNAH3 HDLBP RPS6KB1 OXR1 CFDP1 ADAM22 COL11A1 NEUROD2 UCHL1 CD96 DOCK3 CWC27 BCAS3 FAAP24 FAM13A ACSM2B CEP89 CIT EXOC5 GLE1 RNFT1 MOGAT1 TTC39B CNTN3 RAB3IP GHR IFI44L ACSM1 LSM5 FBXW11 GABRB1 CD47 SCN1A LSAMP SEPSECS UBAP2
Column: ab-23-0304-Supplementary-Table-S7.pdf-35-AVL9

Genes (41): CDK6 HNRNPU AGTPBP1 ATAD1 SLC6A16 NEDD9 COX20 CACNB4 ZNF76 SLC25A30 HEPACAM2 DEF6 INTS4 RAD50 DKKL1 TNFRSF9 PARK7 KIF27 LRFN3 DLGAP4 RALGAPA1 FBXW11 TYROBP OR2T4 KCTD14 BAZ2B SEL1L PAPSS2 SRP14 GEN1 TEAD2 NFE2L3 VEGFC HMCN1 RNF180 CD37 FBXO4 EIF2AK4 SPIN1 EYA4 ARHGAP26
Column: ab-23-0304-Supplementary-Table-S7.pdf-36-CDCA7

Genes (43): PRTN3 PWWP3A STK11 DAZAP1 MED16 ELANE BRIP1 MED13 EFNA2 PLAG1 RPS15 UBE4B R3HDM4 FBXW11 AGTPBP1 NDUFS7 MICAL2 ATP5F1D CFD TCF3 NFIX CIRBP DOCK3 FAM174C NSMCE2 INTS2 NAA35 GOLM1 UQCR11 SP3 PEX5L MEX3D NDN CBARP ABHD17A CLSTN1 INSL6 GAMT PDSS2 RALGAPA1 JAK2 MIDN KLF16
Column: ab-23-0304-Supplementary-Table-S8.pdf-0-Gene

Genes (10): UQCR11 DAZAP1 JAK2 GAMT FBXW11 BRIP1 PEX5L CFD STK11 PDSS2
Column: ab-23-0304-Supplementary-Table-S9.pdf-0-Input

Genes (9): FBXW11 RPS15 TCF3 UBE4B EFNA2 JAK2 STK11 ELANE NDUFS7
Column: ab-23-0304-Supplementary-Table-S9.pdf-1-JAK2

Genes (20): UBE4B JAK2 PDSS2 GAMT NDN SP3 ABHD17A ATP5F1D NDUFS7 PLAG1 CLSTN1 AGTPBP1 FBXW11 NSMCE2 CIRBP MICAL2 DAZAP1 STK11 ELANE CFD
Column: ab-23-0304-Supplementary-Table-S9.pdf-3-STK11

Genes (20): SP3 NDUFS7 AGTPBP1 EFNA2 CIRBP STK11 FBXW11 ATP5F1D RPS15 DAZAP1 UBE4B NDN BRIP1 MICAL2 TCF3 ABHD17A PDSS2 PRTN3 KLF16 GOLM1
Column: ab-23-0304-Supplementary-Table-S9.pdf-4-DAZAP1

Genes (17): GOLM1 AGTPBP1 EFNA2 NSMCE2 ELANE RALGAPA1 STK11 PRTN3 ATP5F1D GAMT ABHD17A MEX3D TCF3 MED13 NDUFS7 NDN FBXW11
Column: ab-23-0304-Supplementary-Table-S9.pdf-5-SP3

Genes (17): JAK2 GAMT EFNA2 NSMCE2 FBXW11 MICAL2 SP3 BRIP1 UBE4B NAA35 ELANE STK11 PEX5L NDN CLSTN1 NDUFS7 AGTPBP1
Column: ab-23-0304-Supplementary-Table-S9.pdf-6-FBXW11

Genes (16): UQCR11 NDUFS7 RPS15 DAZAP1 CLSTN1 STK11 MICAL2 FBXW11 CIRBP AGTPBP1 MED16 SP3 NFIX BRIP1 TCF3 MED13
Column: ab-23-0304-Supplementary-Table-S9.pdf-7-CLSTN1

Genes (19): UBE4B NSMCE2 MICAL2 DOCK3 INSL6 JAK2 PLAG1 STK11 CLSTN1 NDN ELANE FBXW11 ABHD17A CFD MED13 GAMT CBARP BRIP1 TCF3
Column: ab-23-0304-Supplementary-Table-S9.pdf-8-ELANE

Genes (16): KLF16 NSMCE2 MICAL2 FBXW11 STK11 JAK2 EFNA2 RPS15 TCF3 ELANE PEX5L DAZAP1 CLSTN1 PLAG1 BRIP1 ATP5F1D
Column: ab-23-0304-Supplementary-Table-S9.pdf-9-NDN

Genes (17): STK11 UQCR11 RPS15 TCF3 PLAG1 MEX3D INSL6 CLSTN1 MICAL2 RALGAPA1 NSMCE2 SP3 R3HDM4 JAK2 FBXW11 GOLM1 NAA35
Column: ab-23-0304-Supplementary-Table-S9.pdf-10-PRTN3

Paper: PMC10915192 (part 4 of 4)
